Paper: PMC8471870
Source: Rummagene, which extracts columns of genes from supplementary tables. Genes are given as human symbols even where the study used another organism, and not in the table's order.

Column: biomedicines-09-01198.nxml--Gene_Name_Full_Name
Caption: list comprises nine genes: ACKR3, BIRC3, CHST11, EMP3, FZD7, RGS14, RHBDF1, SERPINB9, and VWF (**Table 4**)  Genes related to fibrosis quantificationACKR3BIRC3CHST11EMP3FZD7RGS14RHBDF1SERPINB9VWF
Genes (20): ATP6V0A4, PTPRN, PAK6, SPTA1, SLC34A2, KEL, CIB4, MTHFD2, TNFSF18, CCL7, TMC1, ECT2, TMEM213, ADAMDEC1, DSG4, KRT23, SPOCK1, VSIG1, ADGRG3, STAR
